Paper: PMC2717811
Source: Rummagene, which extracts columns of genes from supplementary tables. Genes are given as human symbols even where the study used another organism, and not in the table's order.

Column: bmi-2007-283.nxml--Most_significant_HB
Caption: enhancer in B cells, inhibitor-like 1 (NFKBIL1) and HLA-B associated transcript 1 (BAT1) genes (**Table 2**)  Most significant associated Haplotype Blocks (HB) in GWA studiesCFHDGKHFGFR2BC029912ATG16L1IL23RAPOE ∈ 4KIBRALTAFTO8q24, locus 18q24, locus 2TCF7L2CDKAL1SLC30A8KCNJ11, PPARG, TCF7L2Non-coding near CDKN2A/B
Genes (11): ATG16L1 CDKAL1 CFH DGKH FGFR2 FTO IL23R LTA SLC30A8 TCF7L2 WWC1
